Paper: PMC7791174
Source: Rummagene, which extracts columns of genes from supplementary tables. Genes are given as human symbols even where the study used another organism, and not in the table's order.

Column: CPR-54-e12955.nxml--Genes
Caption: as the housekeeping gene. The primers used for expression analysis are listed in Table **1**  Primers for qRT‐PCR analysisTRPV6TRPV5TRPV2TRPV4CathepsinKTRAPAtp6v0d2DC‐STAMPIGF1RIGFBP1β‐actin
Genes (7): IGF1R, IGFBP1, TRAP, TRPV2, TRPV4, TRPV5, TRPV6
